Source: Rummagene, which extracts columns of genes from supplementary tables. Genes are given as human symbols even where the study used another organism, and not in the table's order.

Genes (17): SWT1, FASTKD4, TMEM177, AHRR, ATAD3B, RNASE4, NDUFB8, MIF4GD, TMEM18, MRPL30, GPSM3, MYO1G, ZNF467, PLD3, CTNNA1, SMIM12, ZIM2
Column: 1868-7083-5-19.nxml--Gene
Caption: Table **2**  The 30 most significantly associated probes in DNA from menAHRRMYO1GPLD3TMEM177ATAD3BTMEM18TBRG4C1orf212ZIM2GPSM3NDUFB8RNASE4MRPL30ZNF467C1orf26CTNNA1MIF4GD

Paper: PMC3819644
